Paper: PMC11284025
Gene lists read by software from the paper's tables and supplementary files (Rummagene). Names were converted to human gene symbols, whatever the organism studied; row order is not kept.

Column: DataSheet_1.pdf-1-Genes
Genes (20): CCL11, CCL2, CCL24, CCL26, CCR3, CCR5, CXCL10, CXCL8, GAPDH, HRH1, HRH2, HRH3, HRH4, IL10, IL13, IL31, IL4, IL5, TNF, TSLP

Column: DataSheet_1.pdf-3-Gene_AUC
Genes (5): CCL11, CCL2, CCL24, CXCL8, TNF

Column: DataSheet_1.pdf-4-CCL26
Genes (11): CCR3, CCR5, CXCL10, HRH2, HRH4, IL10, IL13, IL31, IL4, IL5, TSLP
